Paper: PMC7150367
Source: Rummagene, which extracts columns of genes from supplementary tables. Genes are given as human symbols even where the study used another organism, and not in the table's order.

Column: Table_1.xlsx-Sheet1-Major_area
Caption: microinjected into the rNAcC and cNAcC or NAcLS and NAcMS, respectively (Figure 1A and **Supplementary Figures S1, S2**)  Click here for additional data file
Genes (5): KDM5D, MB, STATH, TH, TMTC1
